Paper: PMC9371332
Source: Rummagene, which extracts columns of genes from supplementary tables. Genes are given as human symbols even where the study used another organism, and not in the table's order.

Column: pbio.3001728.s004.docx-0-Genes
Caption: not restricted to a DESeq2 analysis, gene expression data were also analyzed using limma (**S1**)  DEGs of infected pediatric NECs (72 h.p.i) compared to adult cells with statistics.DEGs were identified using DESeq2, genes with adjusted p-value less than 0.05 value were considered significant. DEG, differentially expressed gene; h.p.i, hours post-infection; NEC, nasal epithelial cell.(DOCX)  Click here for additional data file
Genes (12): PCDHA11, ADH7, ENPEP, MMP16, ZFP57, SLC26A4, IGF2, MAP3K12, SAA4, GPATCH4, PTPRQ, RYR3
